Source: Rummagene, which extracts columns of genes from supplementary tables. Genes are given as human symbols even where the study used another organism, and not in the table's order.

Genes (868): DNAJC4, GMIP, ORAI2, HERC3, ABCC3, LARS1, PCSK5, KIAA1217, PRR7, PIP5K1C, ARHGAP9, CCDC28A, ADAR, CD72, VGLL3, SETX, DESI1, RHOF, WDR74, PTPN1, SNRPD3, SAMD9, ZBTB33, RNFT1, ZNF350, PARP10, AMFR, NCOA3, SRGN, CD247, MAPRE2, PLAC8, COL8A1, SMG7, TXNIP, SLFN5, ENTPD1, NAA40, RBM3, IFITM2, PARVA, EMC4, SERPINB1, CAMK1D, DUSP6, VCP, HVCN1, GLRX, STYXL1, HIP1R, MTHFD1, ARAP1, TRIP4, CBL, CA12, PYCARD, HIPK2, CD180, RHPN2, LTB4R, SPINT2, BEX4, STX17, MTHFR, LGMN, ARL4C, KPNA2, MKRN2, PITPNM1, HSP90AA1, FLG, SLC25A20, DGKD, CADM2, STAT3, TTYH3, ANKRD36, SETD2, ACAT2, NAV3, TLE5, PRKCE, RPS27L, TCF3, N4BP3, TMEM109, TAPBP, CNDP2, ITPR1, ANGEL1, ELF1, RORA, MARCKSL1, FGF13, CSDE1, RPL11, ENO1, GRM1, TSC22D2, CDKN2D, ADAMTSL1, HSPA5, FCRLA, SRGAP3, CD3E, FOXRED2, CHST9, AGAP1, ANKRD12, H2AC6, CHID1, RPL4, VAMP2, GMFG, IVNS1ABP, TAL1, WWC3, SYNPO2, MYLK, NDUFB6, HDGFL3, NFAT5, NDUFA2, SPEG, HLA-DMB, CYTIP, PLK2, APOBEC3G, PELP1, ISG20, RBM8A, S100A9, FAM53B, COX5B, PCDH7, MAPK8IP3, LBH, RNF144A, RAC2, AMD1, GLI3, CXADR, EIF4B, TRAF1, CYB5R3, RGR, RPL13A, HSPE1, THYN1, BST2, SP100, SLIT2, DUSP2, CAB39, YLPM1, NLRC5, GTF2B, PRLR, SRCAP, VEZF1, EVI2B, ARHGAP33, ZNF211, KLF4, MVB12B, ARHGEF2, RIN3, HHEX, ZNF574, PTOV1, NOD1, TEX15, CARD16, ITPRIP, PRDM2, EAF2, RTCB, COCH, UBA7, POLRMT, NUAK2, IGSF10, ABCD1, ADI1, SORBS3, ACP5, PIAS4, PLD1, CD58, PRF1, TAP1, H1-2, FOXJ2, OSBPL7, DIXDC1, XRCC4, FLNB, RAVER1, IFRD1, ATP5F1B, PRRC2A, PIDD1, AHNAK, SIK2, TMEM94, PPP1R15A, PRR3, BCL6, GBP1, MED12, CELSR1, PTGER3, STC2, TNFRSF11A, UCP2, H3-3A, LDB1, OSTM1, HMGB1, CD81, EML3, RAB31, RPL13, BCL2L1, CDC42EP2, HCFC1, BBX, SERTAD2, BLNK, RNF113A, ARHGAP45, MAVS, IRF5, SERPINB9, AP1G2, OAT, NTHL1, IFFO1, TMEM256, CTDSP1, SAMD9L, NPIPB5, TNFAIP3, PSMB10, RPL19, ST8SIA5, SUOX, FOSB, BLTP2, PTPRT, EHMT2, SQOR, TPCN1, GOLGA8N, HECTD3, VSIR, CLCF1, HERPUD1, CD14, CXCR4, ACAN, CCR7, CHD2, MYCL, PDCL, SELL, H1-3, LDLRAP1, BCL2L13, HBS1L, ATP5IF1, RDH11, HLA-DRB1, COL6A3, TAOK2, LATS1, FLRT2, EBP, PLAGL1, RECQL, PPARD, PDE12, IGF1R, KCNQ3, RNF150, C1QTNF6, SGSH, KLHL21, DAAM2, CD84, PHF11, CD99, XYLT2, RPL21, MAGT1, MRPL40, H4C3, SRI, ARK2C, ELF4, INTS7, MYBL2, SHFL, LGALS9, COPZ1, ACSL6, BTG1, NCAPD2, TANK, PTP4A1, GPR65, TTLL3, PSME2, RHBDD2, POLR2L, VAMP8, ITGB8, TECR, HIBCH, GAB1, TBR1, NAP1L1, DNAJA1, EEF2K, ERCC2, CFAP69, MCL1, RPL23, NLGN1, IRAG2, OAS1, CLMN, TFPI, USP10, ITSN1, PDK2, FDPS, HAX1, FURIN, ENG, CADPS, TSFM, IL23A, CD27, HEXA, SASH3, CUL1, PARM1, RB1, MAMLD1, XAF1, MACF1, PFDN5, RGS16, PLD2, CD28, BAZ1A, CSGALNACT1, GPR183, FKBP5, HMGN3, ANKRD36B, SF3A3, SMTN, ATP6V0A1, SLC43A1, RNF44, SARS1, PML, ADGB, CLK1, CASP2, RABGAP1L, HELZ2, TUBB4A, VAV1, PSMA3, PSMA4, CKLF, SH3BGRL3, ILF2, ROBO1, TUBA1C, SYK, ATG2A, FOS, REEP5, CANX, BRD3OS, ODC1, CACNA1E, TPP1, LSM3, LGALS1, MS4A1, OAZ2, IFI35, HLA-DOB, LIMK1, NEBL, TRIM14, NMI, KMT2D, TRIM34, RGS2, TNFRSF1B, SIPA1L3, LAT2, ARL4A, PNRC1, ADAM22, PRPF3, DHRS4, NHS, NR4A1, SF3A2, ATP6AP2, ST6GAL1, PSMA2, TRIM22, NAIP, AP5Z1, SFXN3, VASH2, HAUS5, MON1B, JMJD7-PLA2G4B, CREB1, NUCB1, UBE2L6, IL16, SAT1, BAIAP2, KLF6, SLC19A3, CRYL1, ERAP2, FOXP2, IL10RA, STAT6, EIF4EBP2, TMEM60, TMEM45A, ETS1, PIGQ, TNS1, PARP15, MAP3K9, RAB8A, NOVA1, TMEM144, LAIR1, PDHB, SAMM50, CRY1, NIPSNAP1, XPC, SDF4, IL17RA, HSPA9, PPP3CA, CBFA2T3, ZNF296, RPRD2, MX1, SLC25A22, NHERF1, HMGB2, KCTD20, EMP2, USP15, MFGE8, IER2, TNIP1, AMER1, B2M, NXF1, IFI30, RGS1, PDE3B, B3GALT5, PBX1, YPEL5, KARS1, BORCS7, NDOR1, KCTD7, TMEM268, ATG16L2, ALG12, RPL14, IRF8, SLC3A2, TRIM62, RMND5A, TPST2, SULT1C2, AFF1, XRN1, PPT1, POLR2M, L3MBTL1, DAPP1, ANAPC5, SSPN, RARA, NUDT1, GPR18, HLA-F, CD52, IER5, MAML1, EZH1, HDAC5, PIK3C2B, ALOX5AP, C1orf56, MED16, TGOLN2, KYNU, PIN4, CLEC1B, THBS1, TMEM108, DYNLT1, CADPS2, MFN1, RNF40, TRIAP1, DDX39B, ARID5B, SREBF2, PTDSS1, CD83, SLC2A6, TUBB4B, SNRNP25, CALM2, PSMB9, PSMB8, ATP2B4, CAST, CBX7, ZNF385D, CD6, ERAP1, HLA-DRB5, TAPBPL, ZNF444, ATF4, MAP4K4, NEK6, CACNB1, SIGLEC10, EEF1B2, SPTAN1, HLA-E, CDH6, JPT1, CTSS, PRKCA, GGT5, SLC16A10, AGBL5, CIITA, CUX1, GAK, GPI, FOXO4, CDC42SE2, RERE, FRRS1L, AFF4, GSN, PRMT2IP, MRNIP, PTPN2, PIK3CD, ARHGAP29, IQCB1, EPAS1, NEU1, TMEM205, CLEC2B, VPS41, CLEC2D, LY86, GLA, BRAT1, DOK3, NFATC1, PABPC1, THEMIS2, ADGRF1, ATF6B, S100A4, ZHX2, GADD45B, COMMD3, COLEC12, MLLT11, ANXA2R, PHACTR4, SLC25A6, IL18BP, DPYSL5, ANXA6, APOBEC3F, PMAIP1, PPP1CB, FCGR2B, KDM6B, PRUNE1, CXCL8, HIKESHI, CBX1, LMAN2L, TMEM106A, TMEM63A, TSC2, AIM2, PRTG, RAI1, ANP32A, CEP68, MOV10, PPP2R5D, STK11IP, CTDSP2, NFYA, ERVK3-1, SAMSN1, MITD1, TOB1, OSBPL2, COBL, FARP1, FOXO1, FAT4, ISG15, TP53INP1, ABCA7, PTK2B, PREX1, LSAMP, PRCP, MYC, LILRB1, CTSC, IRS1, PKD1, GABRG3, SCARB1, SUB1, NAA80, TYRO3, EXOSC7, CAMTA2, MIDEAS, NPC2, PCDHB14, NFIC, REL, ARHGDIA, PHACTR1, MAU2, HNRNPH1, VPS45, IRF2, DNAJB9, SCP2, ZHX3, RAB5B, MINK1, CD44, NOTCH1, MEF2D, PPIA, TUBA1A, CD69, IRF4, B9D2, TP53, RHBDF2, MRPL32, ARNT2, PCDHA10, ZNF318, PAPSS1, ITGA4, TOP2B, SSB, ZFP36L2, ERP44, ZNF335, JUP, JUNB, RAB3B, BAZ2A, SLCO1A2, DUOX2, TBC1D13, TRAFD1, IL27RA, FREM2, TRIL, TAGLN2, SRGAP1, USP21, NUP214, ALDH9A1, DPH3, IKBKE, RASSF1, KIAA1549L, PNPLA6, MUC4, CR2, NTRK3, PLCB2, CYLD, TRAF3IP3, ATG3, POR, PCDHA4, STIM1, GNA13, ING4, SH3TC1, RPL5, CCT3, MAPT, FCMR, VAMP1, LIPA, ASCC3, TXN, POU2F1, SMAD6, KCNJ10, KCNAB2, ADK, CCDC32, ECE1, RCSD1, RBM12, WIPF1, TNS3, MIA3, LDHB, TNFSF10, NDUFB8, PFKP, PIAS3, PLEK, KAT7, SLC7A6, TRIM8, HSPA4, SNAPC4, RNF41, H2AZ1, PHF20, DDIT3, RREB1, PEDS1, RBM19, UROD, ISY1-RAB43, HLTF, USF3, ZNF267, RBBP7, CHMP5, GUCY1A2, RELB, RBMS2, PLEKHM1, CIB1, SDHA, IGLL5, RHOH, DDX24, ATP5MF, NUP210, PLEC, DTNA, MAGED1, LY6E, CXCL16, MICAL2, COPA, FAM107B, NUDT16L1, SLC35E2B, RUBCN, FIGN, POP5, SRGAP2, BCL2A1, S100A8, MAP2K5, USP42, ZNG1E, CHP1, RPS11, RAB6A, CD22, DENND3, LSR, AHNAK2, NUMA1, MARF1, TBX6, ZFP36, ARHGAP27, CORO1A, AK2, SH3BP2, MAP1LC3B, RPL7, MED10, PTPRN, SESN1, RPS14, ICAM1, CBX5, ICAM2, SOX4, KPNB1, SLC44A2, ERF, ARID5A, CD86, RPL35A, CTNNBL1, RSU1, SOCS5, MYH9, KATNB1, CDON, DXO, RPS7, SNRPN, IFITM1, LAPTM5, SH3BGRL, SCD, DBI, GTPBP1, SLC7A1, PDPK1, CUL9, PDE4B, PREX2, AP1B1, PNP, FXYD5, BNC2, EXOG, ARHGEF28, IL6, TICAM1, TFEB, WAS, SPEN, KIAA0040, ANXA4
Column: 41467_2020_16217_MOESM7_ESM.xlsx-ZDG_BC-ZIKV_dependency_genes_in_B_cells_between_ZIKV-infected_and_ZIKV-uninfected_patients_FDR_0_05_and_log2FC_0_58
Caption: in each of the analyzed cell types. We observed that 165, 30, 129, and **4**  Supplementary Data 4

Genes (870): SH3BP2, CDKN2D, FARP1, DDX39B, CELSR1, MARCKSL1, KIAA1549L, ZFP36L2, PREX1, BEX4, GPR65, CA12, ZNF385D, POP5, RCSD1, ISG15, BRAT1, IL23A, USF3, IL10RA, NAP1L1, CD84, TAPBPL, SELL, CHID1, HLA-E, XPC, VGLL3, ANAPC5, SRCAP, ALG12, BBX, PALM2AKAP2, PRKCE, TFPI, RGS1, HSPA9, SERPINB1, RASSF1, SLC7A6, MRPL32, FLRT2, TNFRSF1B, EMP2, RBM3, SHFL, NDUFA2, FURIN, ARHGAP27, TMEM144, PTGER3, TP53INP1, MED10, ADAR, OSTM1, SCARB1, SPINT2, HNRNPH1, HLA-DMB, BNC2, TRIM14, PRF1, FCMR, BRD3OS, NOVA1, SLC43A1, TBR1, TMEM60, IGF1R, CDH6, NPC2, TMEM205, ADGB, BLNK, ALDH9A1, RTCB, AP5Z1, SPEN, RPL19, B9D2, H1-3, ADK, IFITM2, NUP210, CD86, ABCD1, IL18BP, PYCARD, MAGT1, PHACTR1, IRF4, ANKRD36B, FXYD5, TRIM62, CAB39, ROBO1, SLC3A2, TMEM63A, PLCB2, HLA-DOB, TMEM45A, GTF2B, HLA-DRB5, AGAP1, KLF6, EIF4B, OAZ2, PIK3CD, COMMD3, L3MBTL1, ENTPD1, SORBS3, CXCL8, SRGAP1, KCTD7, LY6E, KAT7, CXCL16, CCDC32, SIPA1L3, CANX, GAB1, CBX1, SLIT2, B3GALT5, MAP4K4, RNFT1, CASP2, CDC42EP2, ARHGDIA, ASCC3, ST6GAL1, DHRS4, PSMB8, DIXDC1, SSPN, PSMB10, DGKD, NEBL, ATG2A, ANP32A, RHBDF2, RAB3B, NDUFB6, PSMA3, NHS, EML3, PARP15, TRAFD1, RAB31, CTDSP2, TMEM268, FOXP2, HDAC5, RELB, RNF150, VAMP1, PELP1, CHP1, TRIAP1, GOLGA8N, VPS41, CBX7, CD58, EIF4EBP2, PCSK5, ATG16L2, SYK, RPL5, CAMK1D, ADAMTSL1, TECR, PABPC1, KCNQ3, KMT2D, PIN4, PREX2, LMAN2L, PLEK, PIAS3, MRPL40, HIPK2, EVI2B, RAI1, NUDT1, CTDSP1, OAT, REEP5, HSPA4, BAIAP2, ATG3, PDK2, RNF40, GUCY1A2, NXF1, ENG, GGT5, ATP5IF1, RPL35A, TRIL, PLEKHM1, PHF20, RPL4, POLR2M, NLGN1, NDUFB8, CACNB1, MED12, RAB8A, BCL2A1, PLAC8, EMC4, MACF1, CYLD, TBX6, PHACTR4, ARAP1, HECTD3, ODC1, FOXRED2, HLA-DRB1, NUP214, STIM1, UBE2L6, FKBP5, MYC, AMER1, CD22, AK2, IL6, IL27RA, PRUNE1, HLTF, INTS7, SAMD9L, ABCA7, RAB6A, STAT3, WWC3, CADPS2, ATP6V0A1, TICAM1, RPL13, RAC2, OSBPL7, SCP2, NTHL1, ALOX5AP, KYNU, EBP, ELF4, RUBCN, RPL13A, COL6A3, PCDHA4, MAPRE2, ST8SIA5, ZNF350, CYB5R3, PSMA2, SREBF2, MITD1, AFF4, ITGB8, HEXA, IGSF10, RPRD2, TP53, ACSL6, PHF11, RMND5A, RHPN2, NOD1, ARHGEF28, NMI, MVB12B, IVNS1ABP, AFF1, SIGLEC10, ERCC2, TRAF1, ZNF318, COPZ1, PPT1, PLD1, SLC19A3, AIM2, DENND3, CD69, ENO1, ATF4, TNS1, ADI1, GLA, SNRPN, TSC22D2, ZNF444, COCH, MFN1, DPYSL5, WAS, SNRNP25, CD27, POLRMT, FLNB, PTPRN, FOXJ2, ARNT2, PDE12, CYTIP, FRRS1L, IFI30, SPEG, HAUS5, CRYL1, GABRG3, PTP4A1, OSBPL2, HIP1R, MLLT11, YPEL5, IRF2, RORA, NR4A1, VAV1, MAP1LC3B, H3-3A, KPNB1, LBH, USP15, NUAK2, SMG7, VAMP2, ZHX2, DUSP2, SUB1, KLF4, DESI1, SP100, FAM107B, TLE5, H1-2, RPL23, DNAJB9, CCDC28A, MX1, KLHL21, ORAI2, RBM8A, CCR7, COL8A1, SRI, MIA3, SLC44A2, DOK3, TXN, CD81, IL17RA, SLC25A20, EEF1B2, UROD, RBMS2, TSC2, IRF8, PIK3C2B, TNFRSF11A, RDH11, HMGB1, RNF144A, GAK, SGSH, PARP10, HHEX, BST2, IRS1, ISG20, CD52, ING4, NAA40, ISY1-RAB43, CXADR, SLC2A6, IKBKE, MON1B, POU2F1, MAVS, KDM6B, SF3A3, SH3TC1, GBP1, CHST9, PCDHB14, ZFP36, PRR7, NEU1, MUC4, ANXA4, MICAL2, TOB1, ARID5A, ERF, THEMIS2, SMAD6, FDPS, PMAIP1, RREB1, DXO, ANKRD36, PLK2, PRR3, SSB, CFAP69, LGMN, PCDH7, CARD16, PLEC, AHNAK, HERC3, PRLR, SLC7A1, STAT6, TTLL3, PDE4B, LTB4R, XRCC4, CLMN, RHOF, CTSS, CSDE1, TUBA1A, PPIA, SAMSN1, CUL1, GLI3, PSMB9, BORCS7, CD14, USP10, HELZ2, MYBL2, NPIPB5, RNF44, HIKESHI, GMIP, CBL, EEF2K, NCAPD2, CD72, HIBCH, CD6, GSN, TPST2, LAIR1, IFI35, NAV3, ITSN1, ZNF296, DYNLT1, ZNF267, TMEM109, LILRB1, RNF113A, SNRPD3, SPTAN1, SULT1A4, EHMT2, PPARD, TAPBP, LARS1, ADAM22, SAMM50, MAML1, SLCO1A2, TRIM34, CLCF1, RBM12, CTSC, RERE, MAPT, SOCS5, MTHFD1, CADPS, ZNF335, FREM2, MYLK, PKD1, SMTN, ATP6AP2, TFEB, XAF1, PFKP, IFITM1, ARHGAP9, HSPE1, H2AZ1, CRY1, IER2, NOTCH1, PIAS4, REL, C1QTNF6, CLEC2B, NFYA, MS4A1, PTK2B, TPCN1, ADGRF1, TUBB4B, APOBEC3F, RB1, PITPNM1, PIDD1, ARHGAP29, MKRN2, LDHB, RHOH, CUX1, ARK2C, KPNA2, WDR74, ETS1, FAT4, PBX1, BCL2L1, ZNF574, CTNNBL1, SLC35E2B, AP1B1, MAPK8IP3, DBI, PPP2R5D, IFRD1, CD83, DNAJC4, CDC42SE2, COPA, RBBP7, TMEM94, SNAPC4, NFAT5, HLA-F, NHERF1, SETX, B2M, PPP3CA, USP21, RHBDD2, LATS1, SDF4, VSIR, HAX1, NIPSNAP1, GNA13, LY86, LDB1, NEK6, LIPA, ARHGAP45, UBA7, TUBB4A, AMD1, PEDS1, FLG, NPIPB3, AHNAK2, ITGA4, PARVA, HMGB2, ACAT2, RGS16, TBC1D13, ICAM2, NDOR1, OAS1, AMFR, FCGR2B, IER5, POR, DNAJA1, LGALS9, RPL7, FOXO4, ZBTB33, WIPF1, PRTG, FIGN, EAF2, KCNJ10, TRIM22, EXOSC7, FAM53B, PIP5K1C, CLEC2D, MARF1, PRMT2IP, H2AC6, MYCL, SYNPO2, TANK, SIK2, DAAM2, BCL6, CREB1, CD99, TRIP4, CHD2, RPS14, POLR2L, MAMLD1, SULT1C2, RBM19, MAP3K9, PNPLA6, GTPBP1, THBS1, BTG1, VASH2, TCF3, SETD2, BAZ1A, CAMTA2, UCP2, XRN1, KARS1, RNF41, SERTAD2, RPS7, ANKRD12, RABGAP1L, TNIP1, PTPRT, ILF2, SOX4, H4C3, CHMP5, PTPN2, PDE3B, MINK1, BLTP2, ICAM1, RPL21, SLC16A10, IRAG2, ARID5B, JUP, DDX24, ACP5, NCOA3, PPP1CB, CIITA, LAT2, HSPA5, MFGE8, RPL11, S100A9, CDON, LSAMP, STK11IP, KATNB1, DDIT3, TSFM, ERAP1, NTRK3, PPP1R15A, GPI, STX17, PRDM2, PNRC1, ANXA2R, TGOLN2, THYN1, JMJD7-PLA2G4B, NUCB1, TMEM108, TTYH3, ACAN, HCFC1, ZNG1E, SCD, STYXL1, RECQL, C1orf56, DUSP6, SLFN5, GPR183, HBS1L, PARM1, LSR, EXOG, DUOX2, N4BP3, MAP2K5, USP42, STC2, BCL2L13, FCRLA, HMGN3, KCNAB2, CXCR4, ATP5MF, TPP1, PLD2, TRAF3IP3, COBL, MAU2, TAL1, CD247, S100A4, PDHB, PSMA4, TNFAIP3, FGF13, PTDSS1, IQCB1, KCTD20, IFFO1, CD28, EZH1, ITPRIP, NUMA1, ATF6B, NLRC5, NAIP, JUNB, PRCP, TOP2B, TYRO3, YLPM1, EPAS1, PDPK1, ARHGAP33, SH3BGRL, CEP68, TXNIP, TNFSF10, ARL4A, TMEM106A, ATP2B4, MRNIP, CD3E, SLC25A22, FOXO1, GRM1, CORO1A, CKLF, CALM2, GADD45B, SH3BGRL3, ERAP2, IRF5, SCO2, RGS2, PRKCA, ANGEL1, LSM3, CCT3, TAP1, SAMD9, CD44, ZHX3, MCL1, PCDHA10, APOBEC3G, S100A8, SDHA, PML, RARA, ANXA6, PRRC2B, RPL14, MED16, COLEC12, NFATC1, ZNF211, SASH3, TAGLN2, XYLT2, MIDEAS, MTHFR, PDCL, LAPTM5, ATP5F1B, SAT1, IL16, HERPUD1, FOS, SF3A2, KIAA1217, TRIM8, AGBL5, CACNA1E, PNP, ITPR1, RAVER1, DTNA, CUL9, NFIC, GMFG, CIB1, GLRX, RPS27L, RAB5B, CBFA2T3, HSP90AA1, PTOV1, FOSB, ECE1, LIMK1, RIN3, RGR, JPT1, RPS11, TEX15, TUBA1C, NUDT16L1, RSU1, CADM2, CBX5, CSGALNACT1, SRGAP2, PTPN1, PAPSS1, VAMP8, MOV10, SERPINB9, TAOK2, CLEC1B, ABCC3, VCP, SFXN3, VEZF1, LGALS1, IGLL5, ELF1, MYH9, SRGAP3, ARHGEF2, ERVK3-1, GPR18, SUOX, MAGED1, DPH3, AP1G2, TNS3, CD180, PFDN5, CLK1, LDLRAP1, COX5B, SQOR, PRRC2A, BAZ2A, CR2, PLAGL1, CNDP2, KIAA0040, HVCN1, VPS45, SRGN, ERP44, SLC25A6, MEF2D, PRPF3, PIGQ, DAPP1, ARL4C, CAST, TMEM256, SESN1, PSME2
Column: 41467_2020_16217_MOESM7_ESM.xlsx-ZDG_BC-Unnamed_1
Caption: in each of the analyzed cell types. We observed that 165, 30, 129, and **4**  Supplementary Data 4

Genes (49): PIGQ, IFI35, TRAFD1, CXCL16, KPNB1, ERAP2, RSU1, LAPTM5, H1-2, ROBO1, RPL23, DGKD, VPS45, DAPP1, CD84, CSDE1, CBL, CBX7, SDF4, RAI1, KMT2D, CD28, PDK2, RTCB, IQCB1, PCDHA10, ATP6V0A1, EMC4, GPR65, KIAA1217, CNDP2, COLEC12, RPL13, SIPA1L3, TP53, PMAIP1, INTS7, CBX5, ATP6AP2, NUCB1, OAZ2, RNF144A, HLA-DRB5, ATG3, USP21, JMJD7-PLA2G4B, AGBL5, DPYSL5, TANK
Column: 41467_2020_16217_MOESM7_ESM.xlsx-ZDG_BC-Unnamed_8
Caption: in each of the analyzed cell types. We observed that 165, 30, 129, and **4**  Supplementary Data 4

Genes (828): IDS, CD164, ZFHX3, MTDH, GNA13, RAB4B, H1-3, MACIR, IL15RA, FOS, GPR65, PFKP, GARS1, OGFR, DUSP1, LGALS3BP, AP1G2, ITGB7, ARMC7, SASH3, ARHGAP27, HLA-DRB1, THEMIS2, CPEB4, AGTRAP, TTLL3, CTSL, SPN, RAPH1, PSMA3, RCSD1, CYTH4, FOSL2, SAMD9L, SLC24A4, SIGLEC7, CPM, NFATC3, EIF1, LILRB3, IFIT1, NECTIN1, SLC1A4, BAIAP2, BSG, SNX1, RPS11, SLC25A43, UBASH3B, DSE, APOBEC3C, CHSY1, RAB5B, RAB34, DENND3, TTYH2, MTSS1, FHL3, RMC1, ZXDB, NR4A1, BAZ2A, GOLGA4, PEX2, PREX1, WARS1, EMP3, MYD88, HEG1, TPST2, LRP1, PVR, EML3, RNF122, ABCC3, GTF3C2, PRMT2IP, SH3BP2, SASH1, TAPBP, KLF7, RXRA, DNPEP, HLA-C, CNPPD1, TRIM62, GSTK1, OTULINL, TPD52, LGALS9, ARHGDIA, PTPN2, FLOT1, HAL, TRIM14, TBC1D2, FURIN, FRY, SRGAP2, JUN, CYP2S1, IQGAP2, RPL11, SECTM1, ANKHD1-EIF4EBP3, NUDT1, RDH11, NFAT5, TAP1, TPP1, NPIPB5, AKR7A2, SLC18B1, CREB1, SIPA1L3, TSC22D2, DAG1, DUSP6, MYLIP, RIPOR2, TACC3, AFF1, QPCT, SLC35D1, PLEC, HHEX, TMBIM6, SMG1, CTDSP1, FRAT2, SLC29A3, SPTBN1, PPBP, ALG12, RAB8A, ST3GAL6, PLSCR3, BCL2A1, NAPA, DHX57, SLAMF7, VAMP8, SLC25A6, HMGB2, ITGA4, TNFAIP2, SLC44A2, OAS2, PLAGL1, RHBDF2, SELL, WSB1, DNMBP, MS4A1, KRT10, SEL1L3, SIGLEC10, ZNFX1, LFNG, TIMM10, PIK3CA, YPEL2, TCF7L2, DNASE2, PLXNA2, PRCP, MBD5, OAS3, CDKN1C, MACROH2A1, PTGS1, LATS1, EXOSC7, ANXA6, SCP2, FABP5, MON1B, POLRMT, ACO1, CLTB, PAPSS2, ERAP1, MCOLN1, TMCC3, HYCC2, MYO10, ACLY, HENMT1, NXF1, TLE3, PLCB2, MCUB, TOP2B, KIAA0513, UGCG, GLS, PDPK1, LY86, P2RX5, BPGM, BAG1, JUNB, PPME1, POP5, RIOK3, RB1, MLC1, CRYZ, JMJD7-PLA2G4B, TGOLN2, SLC2A3, C3, LPGAT1, SEZ6L, ATF4, MX1, MNDA, NAP1L1, ANP32A, HPS4, SKAP2, PRKAG2, NLRC5, ARHGAP26, ARHGEF3, DNASE1L1, SULF2, MED16, GPI, GAS6, PRF1, FLI1, LDHB, ADGRE5, CD33, ATF6B, CD44, COPA, BTN3A3, RARA, PEDS1, NLRP12, PPM1H, CAMTA2, CPVL, USP36, VPS45, COLGALT1, IRF2, TUBB4B, PLPPR2, DYRK3, TBCD, HSPA9, ADAM28, OSBPL7, LILRA2, XRN1, BRD4, HEXA, FDPS, AP1B1, CKAP4, GORASP1, FOXJ2, RUNX3, NOD1, GOLGA8N, ATP1A1, COMMD3, CCR2, BLVRB, LEPROT, CYB5R3, AREG, CDC42EP4, DAPK1, GMCL1, HLA-F, SEPHS2, ADGRE1, RNF24, AGO1, RIN3, SH3BGRL3, MAFB, SLC20A1, SMOX, TENT2, TIPARP, ADGRE2, UROD, AIM2, ITPR2, CALCOCO2, APEX1, TSEN2, ELMO2, HSPB1, STX11, PLK3, HBS1L, ZNF710, XYLT2, PDLIM5, GNS, CHTF18, HSPE1, PTGES, SLC16A3, ANPEP, RBM8A, GNG2, ALOX5, PNPT1, TARDBP, RNF40, CTSB, PPA1, ZNF202, KCNAB2, TCEAL8, KLRK1, ANGEL1, CTSZ, PIAS3, DNAAF2, EBNA1BP2, BTN2A2, KLF4, KMT2D, HLA-B, ETS2, DPEP2, PTPN6, B2M, TESC, ITPRIP, CHST7, SFT2D2, TNFRSF8, TRAPPC9, PTPRC, CD247, TSEN34, SLC6A6, CLIC2, SIAE, RGS3, UBA6, STING1, LDB1, PLXNB2, HERC6, NT5C2, HIKESHI, PLD2, RNF41, TRPC4AP, PPP3CC, RUBCN, HERC2, HNRNPK, COPZ1, FXYD5, ARAP3, GPR183, TMEM39B, TRIB3, GEMIN4, MIDEAS, ARHGDIB, RHOC, SH3TC1, PGM1, PMAIP1, NUAK2, CFD, DICER1, USP13, REL, PRKCH, RHBDD2, FAM53B, MS4A6A, SUGP1, SLC25A40, ABCC5, YIF1B, XRCC1, JAML, SERPINA1, SLC25A37, FAM110A, H2AZ1, IDH2, PTBP3, ODC1, CD14, SLC48A1, PSMB8, C5AR1, LILRA5, HMGN3, IFI27, UBE2L6, CDC42EP3, RALB, TMEM94, CDK17, HEXB, PSMB9, MAPRE2, UBE2F, SCN9A, CCDC32, NID1, SP110, TMEM205, TMCC1, ZMIZ1, PDLIM7, PRDM2, SPINT2, FYB1, CYP1B1, USF3, WAS, HLA-G, PLBD1, DDB1, MED12, GZMA, RBPJ, KAT7, MYLK, SLC2A6, QSOX1, CST7, FLT3, AMPD2, STAT6, FGFRL1, CD180, TNFRSF1A, ANKRD36B, PELI1, NEK6, NAMPT, IRF1, VEZF1, C1orf216, RAB6A, PFKFB4, SIDT2, CSNK1G1, GIMAP8, KHDRBS1, KLF11, PNP, DHRS4, CORO1A, CTSA, RBM47, IFT20, RPL7, FCGR2A, LRRC25, TRIM21, CBL, IRF2BP2, CD46, KATNB1, PIAS4, RASGEF1B, PILRA, THOC3, ADI1, ST6GAL1, PDK4, OPN3, PIK3CD, CDA, CEBPD, HLTF, DLAT, DHTKD1, PNPLA6, NUCB1, PSMA4, STK36, MTMR3, CYP51A1, DNASE1L3, CKB, GALNT4, GALNT11, SNRPD3, PRKD2, PECAM1, NOPCHAP1, CLK1, KLHDC4, ARAP1, MAU2, VCP, SHFL, OSM, GSN, SH3PXD2A, PLCXD1, ITGB2, LPCAT3, ADA, ARL4A, JMJD8, BCS1L, CCSER1, FGD6, ZNF296, PON2, DXO, RGS1, SMAD1, PIP5K1C, CNPY3, SVIL, CYBB, SRCAP, SFXN3, SDSL, SCARB2, KAT8, ABHD2, SGSH, EML2, EIF4B, BST2, ACSS2, SLC35E2B, SORD, RNF149, CXCL8, ILF2, CTNNBL1, G6PC3, LONP2, CD163, TREX1, HIPK2, TIAM2, TICAM1, FBLN1, SLFN5, FCGRT, RAC2, TMEM14A, NADK, MYO1G, VSIR, LMNA, PHACTR1, C2, LYN, KARS1, HSPA4, HMBS, AXL, LAIR1, PTK2B, MAP2K5, NPHP4, MOV10, GTPBP2, PPP1R18, CASP2, PPP1R15A, UBE4B, PPP2R5D, S100A4, PDK2, CNP, GTPBP1, P2RX1, APOBEC3D, LGMN, NTHL1, DOK3, PABPC1, ACADVL, NHERF1, CSF1R, PPM1F, FLNA, TFEB, PKD1, HMGB1, PPM1L, ALDH2, MVP, CD4, NOTCH1, OGG1, CTSS, SQOR, TRIAP1, CALM2, PREP, TMEM131L, NEDD9, ALDH1B1, TFEC, JADE2, CES1, IRF5, CMTR1, HLA-DMB, XYLT1, CDC50A, CISD1, SRGAP1, HSPA5, DDIT4, TAP2, CSF2RA, GOLM1, TUBB, HLA-E, IRAK3, GRK6, DDX39B, LST1, GMIP, CX3CR1, LILRB1, BBX, ALOX5AP, PIM1, ENG, CDC42EP2, GPBP1, CORO1B, SPATA6, SH3BP5, FES, HNRNPU, TOB1, HMOX1, STAT3, CNDP2, ABHD16A, NIN, CSTF2T, RNASET2, LILRB5, CHST15, DAPP1, RHOF, ATXN7L1, MARCKSL1, OGFRL1, FGD2, SDHA, PSME2, NME4, ID1, PITPNM1, TNF, TMTC1, MYO1F, GOLGA8A, NDUFB8, S100A9, BRD3OS, S100A8, PLK2, DBI, ZFP36, TXNIP, USP15, LARP4B, HERC3, FUT4, CCT3, ITM2C, ARRB1, SELPLG, TRIM8, ABCD1, INSIG1, DUSP7, NBN, SH2B3, PML, ACVR1B, EPOR, PIK3IP1, PRRC2A, LAPTM5, SLC11A1, IL16, TTYH3, BLMH, TUBGCP2, P2RY6, GLUL, TNFRSF1B, KCNN4, MKNK1, SLC46A3, RPL23, DTX3L, SF3A3, IL12RB1, PTPN1, PLEKHM1, USP42, PIK3CG, CUX1, NOL10, SGK1, SLC37A2, IL13RA1, TMBIM1, GPD1L, TBXAS1, SGK3, GAK, IDO1, CD36, NINJ1, CALHM2, STIM1, MAST3, HK3, DGKG, RAVER1, RPL3, CAMSAP1, TMEM268, KLF2, MLEC, PIDD1, CASP5, ACTA2, G6PD, DENND1B, SAMM50, RGCC, SUB1, TRAF5, ERVK3-1, ARL4C, LILRA6, PYGL, ATP6AP2, PRC1, EAF2, EIF2AK2, RGS2, CBFA2T3, PATL1, FLVCR2, TXN, ITGA5, CD69, BAZ1B, GIMAP6, USP21, CD72, S100A12, TSC2, HCFC1, LRMDA, IL1B, HES4, SLC19A1, MSR1, BAZ2B, DNAJB9, GNL3L, GAB1, HLA-DRA, CD52, CRKL, SLC29A1, ALDOA, ARHGEF2, MCOLN2, VAV3, SPARC, ELF4, NDUFB6, CDKN1A, HIBCH, ITGAX, CD99, CLCF1, RALA, EIF4EBP2, MYH9, KDM7A, EVI2B, LTA4H, CXCL16, SLC2A11, RTN3, SSH2, UCP2, BRAT1, TESK2, BCAT1, CYBRD1, TOP1MT, IL10RA, PRAM1, CUL1, VAMP2, SLC37A4, ANXA1, SERTAD2, SLC44A1, SNRNP25, LY6E, LAT2, IGSF6, BLTP3A, FBXL15
Column: 41467_2020_16217_MOESM7_ESM.xlsx-ZDG_mDC-ZIKV_dependency_genes_in_mDCs_between_ZIKV-infected_and_ZIKV-uninfected_patients_FDR_0_05_and_log2FC_0_58
Caption: in each of the analyzed cell types. We observed that 165, 30, 129, and **4**  Supplementary Data 4

Genes (830): EPOR, SFXN3, SASH1, NPIPB5, SORD, ALOX5, ZNF296, HFE, CSTF2T, CLIC2, TMCC3, DENND1B, MSR1, ILF2, ACADVL, ITPR2, HLA-G, HEG1, AP1G2, PPP1R15A, SKAP2, CYP1B1, CST7, CD180, SIGLEC7, TUBB4B, HCFC1, LAPTM5, CLCF1, CYP51A1, LILRA2, HEXA, RTN3, THOC3, USF3, VCP, CD46, PPBP, ABCD1, SP110, RNASET2, NUAK2, CNPPD1, RALB, TRAF5, TIAM2, IQGAP2, MYLK, GMIP, EVI2B, SUB1, HIKESHI, ALDOA, PPP1R18, TREX1, ANXA1, SLC44A1, NEDD9, RMC1, HERC6, TBXAS1, NADK, SLC24A4, HNRNPK, MED16, TMEM94, USP21, COMMD3, TIMM10, TTLL3, MAP2K5, LATS1, BCS1L, NUCB1, DAG1, KLHDC4, CYB5R3, SERTAD2, BSG, AGTRAP, ADAM28, NAPA, SLC29A3, XRN1, SH3BP2, CDKN1C, MYO1F, CYTH4, PPM1L, CASP5, LDHB, AREG, TUBB, PECAM1, PDLIM5, FOXJ2, LST1, CALCOCO2, RAVER1, SLC37A2, YIF1B, ZNF710, CNDP2, SRGAP2, PTPN2, USP13, POLRMT, C5AR1, MTDH, P2RX5, AIM2, SERPINA1, SLFN5, NFATC3, SLC46A3, CCT3, ITPRIP, MNDA, PATL1, EMP3, FCGRT, GNS, G6PD, TXNIP, SH3BGRL3, HSPA5, PREX1, TGOLN2, DNASE2, KCNAB2, APOBEC3D, FGD6, LILRA5, ALG12, ITGA4, CPEB4, STAT3, SMAD1, SLC44A2, ABCC5, SH3PXD2A, ST3GAL6, FBXL15, MYO10, FCGR2A, RBM8A, DSE, SLC25A43, MVP, KLRK1, MCOLN2, BRD3OS, ACVR1B, POP5, CORO1A, HHEX, PPA1, SNX1, DPEP2, CKB, ARHGAP26, ARMC7, SECTM1, CLTB, TBC1D2, NFAT5, SLC11A1, LY6E, GPI, H1-3, GOLGA4, C1orf216, IDO1, OAS2, G6PC3, CD99, RBM47, SLC1A4, SLC16A3, SCARB2, HLA-C, LILRB3, CYP2S1, HES4, LPGAT1, AFF1, S100A12, RGS2, ABHD16A, HSPB1, ARHGDIB, NLRC5, PDK4, SRGAP1, PELI1, PLPPR2, SRCAP, RARA, CXCL16, SLC25A6, PIM1, TRIM8, IL15RA, CBFA2T3, CXCL8, RIOK3, PFKFB4, LY86, CUL1, RPL3, IFIT1, GOLM1, TMCC1, CASP2, ARRB1, BLTP3A, CD247, NAP1L1, SLC2A3, CCSER1, PPP3CC, BLVRB, GLUL, ADGRE2, TIPARP, HLA-F, KAT8, PRC1, HEXB, SLC19A1, TPD52, VAMP2, SLC2A6, SSH2, HIPK2, SGSH, JUN, PIK3CA, OPN3, PLAGL1, QSOX1, DDB1, COLGALT1, MTSS1, CSF2RA, NINJ1, ATP1A1, ZXDB, TSC2, RHOC, ADA, IL1B, OGG1, FRY, NHERF1, GOLGA8A, NEK6, ACLY, PIK3CD, TRIB3, BRAT1, TNFRSF1B, ADI1, NOD1, IDS, ATF6B, FLOT1, ABCC3, H2AZ1, VAV3, TMBIM1, BBX, CTSS, RNF40, TLE3, TOB1, HMBS, LTA4H, LILRA6, CD33, PDK2, SMOX, NOTCH1, CRYZ, RHOF, ITGA5, UBE2L6, BAIAP2, HMGB1, CHSY1, RPL11, LAIR1, ARAP3, ABHD2, PLCB2, LFNG, RAB6A, ZMIZ1, SPN, IL13RA1, SFT2D2, SEL1L3, GSN, HLA-DRA, MCOLN1, DNMBP, YPEL2, ARHGDIA, ELF4, FLT3, PSMA3, GOLGA8N, TENT2, DAPP1, HAL, SGK3, REL, ARHGAP27, IFI27, NBN, TRAPPC9, SLC25A37, JUNB, GEMIN4, LILRB5, RIN3, BRD4, USP15, CTSZ, PIAS4, TARDBP, SDSL, RUBCN, SIAE, FLI1, TNFRSF1A, VEZF1, ALOX5AP, TMTC1, SELL, LYN, UCP2, CRKL, CNPY3, CTDSP1, SLC18B1, ZNFX1, PGM1, EAF2, CDA, TRIAP1, DGKG, TMEM39B, KCNN4, SIPA1L3, PEDS1, SEPHS2, ATF4, SNRPD3, CCR2, CD36, SULF2, GNA13, PIP5K1C, ID1, CD4, PTGES, SGK1, SPARC, HLA-DMB, SLC35D1, HERC3, UBASH3B, HLA-B, RXRA, DNASE1L1, KARS1, LGMN, ANPEP, TAP2, RBPJ, MAST3, DDIT4, CALM2, TFEC, LGALS9, PNP, MLC1, CLK1, GALNT4, EIF4EBP2, ACSS2, GTPBP1, NPHP4, CISD1, CTSB, PRMT2IP, AMPD2, PNPLA6, PREP, CTNNBL1, ARHGEF2, GAK, RGCC, C2, PKD1, CMTR1, DNPEP, BST2, BPGM, UBA6, SAMM50, PPM1F, CSF1R, DHTKD1, GPR65, PDPK1, HPS4, LGALS3BP, PPME1, ANGEL1, RAB4B, RUNX3, PRDM2, S100A9, MARCKSL1, ZFHX3, SQOR, PLEKHM1, BTN3A3, XRCC1, DDX39B, ITGB2, OSBPL7, ANXA6, MS4A1, SOD2, TNF, JAML, KLF11, PPM1H, S100A8, TESK2, TMEM268, RPL7, DUSP1, FYB1, RDH11, CEBPD, PTBP3, MTMR3, KMT2D, RPS11, MYH9, GRK6, DICER1, TOP2B, RHBDD2, OGFR, TUBGCP2, PVR, MAU2, NDUFB6, PLCXD1, MACIR, SLC48A1, SEZ6L, SH3TC1, CKAP4, MOV10, SCN9A, FBLN1, CHST15, KLF2, SLC35E2B, PHACTR1, CD52, TBCD, HLA-DRB1, KIAA0513, RAB34, OTULINL, DXO, MED12, WAS, HLTF, ACTA2, DBI, IL16, ENG, CTSL, MX1, ERVK3-1, LRRC25, IGSF6, PLD2, CYBRD1, DUSP6, NLRP12, ITGAX, NIN, PTPRC, ARL4A, MKNK1, FABP5, IFT20, IL12RB1, FLNA, SUGP1, TXN, TAP1, NPIPB3, PYGL, EML2, CNP, CDC50A, CHST7, COPA, TESC, DOK3, ITGB7, MON1B, SLC37A4, NOL10, CSNK1G1, PEX2, CX3CR1, BCAT1, EXOSC7, TAPBP, SH2B3, ZFP36, QPCT, ANP32A, LEPROT, TMEM14A, TMEM205, JMJD8, TACC3, KLF7, MYLIP, ARL4C, DUSP7, ST6GAL1, NME4, APEX1, XYLT2, LILRB1, ERAP1, CBL, PTK2B, PLK2, NT5C2, HENMT1, MLEC, HSPA4, ALDH2, BAZ1B, UGCG, PRKAG2, TNFAIP2, IL10RA, HSPE1, ZNF202, OAS3, DHX57, TSC22D2, GAB1, NR4A1, UBE4B, PRRC2A, DENND3, PLEC, TPP1, TTYH3, PSMB9, TSEN34, FLVCR2, MACROH2A1, VSIR, COPZ1, AXL, UBE2F, CFD, CD44, TCF7L2, PRKCH, S100A4, WSB1, SLC2A11, HBS1L, JMJD7-PLA2G4B, MAFB, HERC2, SLAMF7, CD14, IRF2BP2, SNRNP25, HMGN3, ATP6AP2, HK3, SELPLG, GALNT11, GAS6, ACO1, FCGR2C, STK36, CTSA, RNF41, RAB5B, RAPH1, STIM1, PPP2R5D, PLXNA2, GZMA, PSME2, BCL2A1, BAZ2B, CDKN1A, TICAM1, PAPSS2, FURIN, USP42, TRIM14, DNASE1L3, IRF1, PRCP, IRAK3, JADE2, LPCAT3, MS4A6A, USP36, LRP1, TNFRSF8, RB1, GTPBP2, ANKRD36B, SF3A3, RNF122, SPATA6, PTPN1, CDC42EP4, PRAM1, FGD2, UROD, GPD1L, SVIL, FAM53B, DNAJB9, BTN2A2, CD164, MCUB, KRT10, AP1B1, HYCC2, RGS3, CORO1B, DAPK1, KLF4, PMAIP1, IRF5, CDC42EP2, LAT2, B2M, DTX3L, CUX1, NXF1, BAG1, KATNB1, FXYD5, SHFL, NTHL1, NUDT1, TCEAL8, ADGRE1, LONP2, MYO1G, STAT6, AGO1, PLXNB2, NECTIN1, KDM7A, XYLT1, CDC42EP3, LDB1, PON2, SASH3, CD163, PNPT1, TPST2, HIBCH, CCDC32, TRPC4AP, HMOX1, PIK3CG, FUT4, VAMP8, CALHM2, ARHGEF3, EIF1, FAM110A, PRF1, NDUFB8, PML, DHRS4, THEMIS2, PSMA4, CD72, WARS1, RHBDF2, IRF2, STX11, INSIG1, CD69, GIMAP6, FRAT2, SIGLEC10, EIF4B, TRIM21, GMCL1, PIAS3, TTYH2, ODC1, CPM, GORASP1, SCP2, EBNA1BP2, ITM2C, RNF149, MAPRE2, SPTBN1, SAMD9L, ADGRE5, FHL3, ETS2, SLC25A40, ANKHD1-EIF4EBP3, RCSD1, GSTK1, RAB8A, DLAT, PITPNM1, CAMSAP1, VPS45, GPR183, PRKD2, DYRK3, C3, SIDT2, CPVL, BAZ2A, ALDH1B1, SPINT2, HNRNPU, SLC29A1, PDLIM7, PILRA, PTPN6, PLBD1, P2RX1, PSMB8, P2RY6, FOSL2, IDH2, PLK3, RASGEF1B, PFKP, RIPOR2, RAC2, TRIM62, STING1, RALA, RGS1, PIDD1, SH3BP5, EIF2AK2, LMNA, TSEN2, OSM, NOPCHAP1, KAT7, LRMDA, HLA-E, SMG1, TFEB, CDK17, FOS, EML3, ARAP1, DNAAF2, SLC20A1, HSPA9, GNL3L, NID1, ATXN7L1, FDPS, OGFRL1, CES1, GPBP1, NAMPT, LARP4B, GIMAP8, RNF24, SDHA, HMGB2, GLS, MYD88, FGFRL1, APOBEC3C, PABPC1, AKR7A2, KHDRBS1, GTF3C2, SLC6A6, GNG2, CHTF18, MBD5, TMBIM6, RPL23, CREB1, ELMO2, CAMTA2, PIK3IP1, FES, PTGS1, MIDEAS, TMEM131L, BLMH, CYBB, TOP1MT
Column: 41467_2020_16217_MOESM7_ESM.xlsx-ZDG_mDC-Unnamed_1
Caption: in each of the analyzed cell types. We observed that 165, 30, 129, and **4**  Supplementary Data 4

Genes (45): FGD6, PLXNA2, NME4, DSE, GPR65, DNASE1L3, CPEB4, PMAIP1, GRK6, LRP1, RTN3, AREG, CYP51A1, SLC18B1, SIDT2, USP21, KMT2D, SORD, AXL, IRF2BP2, HPS4, CXCL16, VPS45, CHTF18, NINJ1, NUCB1, IDO1, ATP6AP2, ZNFX1, SIPA1L3, RPL23, SH2B3, CNDP2, OAS2, CALCOCO2, DAPP1, CBL, LAPTM5, JMJD7-PLA2G4B, SLC24A4, PDK2, FAM110A, TMCC1, MYO1G, ADAM28
Column: 41467_2020_16217_MOESM7_ESM.xlsx-ZDG_mDC-Unnamed_8
Caption: in each of the analyzed cell types. We observed that 165, 30, 129, and **4**  Supplementary Data 4

Genes (262): MACROD1, CYP4V2, FAM229B, DNASE1L3, PLAAT3, PIGQ, TYMP, FAM110D, SLCO2B1, AGTPBP1, MGP, SORL1, OTOF, SDF4, APOBEC3A, PPP2R2A, RPL13, TENT5A, SLC22A16, S1PR4, PLXNA2, DLG4, INPP4A, SLC3A1, SIPA1L3, CPEB4, SP5, GBP3, ARF3, TENT5B, ADM, AP4E1, VCAM1, TRIB2, RPLP0, RGS12, ZNFX1, FEM1C, CALCRL, CBL, KLRC1, RBM43, CD2AP, DGKD, GCKR, TMEM100, HLA-DOA, SLC24A4, EBPL, LAPTM5, SPCS3, DENND11, TRAFD1, BRCA2, RAE1, MPPE1, CBX7, OAZ2, TET1, CNDP2, PHYKPL, KIAA1217, JAK2, SCRG1, TOX2, TANK, OASL, ZDHHC12, GPR65, RTCB, FAM110A, PMAIP1, NHSL3, ATG3, BATF2, AXL, ZSCAN10, VILL, VAMP5, COL1A1, SLC4A7, MTTP, JMJD7-PLA2G4B, COLEC12, USP21, TENT4A, SORD, RAMP1, MZF1, ARHGAP31, RSU1, NUCB1, ARHGEF6, RNF31, SPIDR, INTS7, ROBO1, ABCA6, GDE1, HS3ST2, AUTS2, PDK2, KLHDC8B, SIDT2, ABCA5, LAP3, NINJ1, PFKFB3, ITK, RNF144A, MYO1G, CLGN, OLR1, TMEM185B, CD28, IFITM3, OLFM1, SH3TC2, H1-2, VGLL4, TRPM4, CORO2B, EMC4, EXT2, DNAJB2, EXT1, ZFAND2A, ANK2, TYMS, TNFRSF10B, SGMS2, DENND2D, CD84, HPS4, VPS45, TDRD7, GRK6, HLA-DMA, EFNA4, OSGIN2, HLA-DRB5, SQLE, CSDE1, SH2B3, SLC35B2, HYAL1, AREG, CXCL3, OAS2, DAPP1, MPI, FPR2, TCEA1, TMPRSS3, IDO1, CYP51A1, UBE2I, SPHK1, KPNB1, CBX5, FGD6, RTN3, ENOX2, TK2, ADAM28, IFI16, PABPC1L, NIPAL2, TNFSF12-TNFSF13, TMCC1, ZFP64, KRT5, VTN, CYP4F3, CD274, TINAGL1, KDM8, TXNRD2, BCL2L14, PDE1C, SOCS3, DSE, DLGAP5, AGBL5, GABBR2, NMNAT2, TP53, CEMIP2, EGR3, CXCL16, FASLG, GUK1, TRPM8, PPM1E, ALDH3A2, IQCB1, TMEM62, SYT12, VCPIP1, NME4, RAI1, ATP6AP2, IFI35, NREP, ZNF614, ERAP2, LAMA3, KMT2D, RSL1D1, SCUBE2, ATP8A1, ECM2, LRP1, RAB40A, CHTF18, SLC18B1, SLC67A2, RPL23, PTPRZ1, SLC7A8, STARD4, RAB22A, EXTL3, DPYSL5, IFI6, KCTD14, KIN, ZNF324, IRF2BP2, MRTFB, RRBP1, SEMA4B, BMPR2, MMP14, SAA2, APOM, NOD2, SLFN13, ELOVL6, SGPP1, ALDOC, ATP2B2, IMPA2, TNFSF9, GALK1, POLG, PLEKHA4, JPH1, IGF2BP3, SOS2, LAMC1, NPEPL1, CALCOCO2, FGF9, MCAM, ZFAND3, PCDHA10, HSPA13, OSBPL1A, ATP6V0A1, MAN1C1, HNRNPD
Column: 41467_2020_16217_MOESM7_ESM.xlsx-ZDG_mono-Unnamed_8
Caption: in each of the analyzed cell types. We observed that 165, 30, 129, and **4**  Supplementary Data 4

Paper: PMC7229207 (part 6 of 8)
